Source: Rummagene, which extracts columns of genes from supplementary tables. Genes are given as human symbols even where the study used another organism, and not in the table's order.

Genes (17): GAPDH, GPI, PGK1, PKLR, PFKM, ALDOB, PGAM1, PFKP, TPI1, PKM, BPGM, ALDOA, ENO1, HKDC1, TIGAR, ALDOC, PFKL
Column: main.nxml-Table_1-Glycolysis

Genes (9): SHPK, PGLS, DERA, TKT, TALDO1, PGD, RBKS, G6PD, RPIA
Column: main.nxml-Table_1-PPP

Genes (15): IDH1, ACO2, SUCLG1, IDH3G, DLST, CS, ACO1, MDH1, FH, SUCLG2, IDH2, PDHB, IDH3A, MDH2, SLC25A1
Column: main.nxml-Table_1-Krebs_Cycle

Genes (19): ATP5MC1, NDUFS3, NDUFB10, MT-CO2, ATP5F1B, UQCR10, ETFB, ATP5PO, CYB5R2, ATP5F1A, NDUFA6, COX7A2, NDUFS2, CYB5R3, ETFA, NDUFV1, SDHA, CYB561, SDHB
Column: main.nxml-Table_1-OxPhos

Genes (23): ABCC1, GSTK1, GSTA2, GSTCD, GSS, HAGH, GPX3, LANCL1, GCLC, GSTA4, GSTM2, GGT7, GSTP1, GSTT2, GSR, GPX1, GSTO1, GSTM1, GSTT1, GSTM3, GSTM4, MGST3, MGST2
Column: main.nxml-Table_1-Glutatione_metabolism

Genes (5): PXDN, PRDX2, PRDX6, TXNL1, PRDX5
Column: main.nxml-Table_1-Peroxiredoxin_family

Genes (14): ATP5PF, ATP5ME, ATP5MC2, ATP5F1A, ATP5MK, ATP5F1B, ATP5MJ, ALDOA, ATP5F1D, ATP5F1C, ATP5MF, ATP5MG, ATP5PD, ATP5PO
Column: main.nxml-Table_2-ATP_Biosyntetic_Process_GO_0006754

Genes (15): COX5B, UQCR10, COX7C, NDUFB4, NDUFB10, UQCRH, COX5A, NDUFS5, COX4I1, NDUFA1, COX6B1, UQCRB, COX8A, NDUFB2, NDUFA3
Column: main.nxml-Table_2-Oxidoreduction-Driven_Active_Transmembrane_Transporter_Activity_GO_0015453

Genes (33): ATP5ME, UQCR10, COX5A, ATP5F1B, COX6C, ATP6V0C, ATP5F1A, ATP6V1F, COX7C, ATP5MC2, ATP5F1C, ATP5PO, COX7A2, NDUFS5, UQCRH, COX6A1, COX6B1, ATP5PF, NDUFA1, NDUFA13, ATP5PD, COX8A, ATP5MF, ATP5F1D, COX5B, COX4I1, UQCRB, UQCRQ, ATP5MG, NDUFB4, NDUFB10, NDUFB2, NDUFA3
Column: main.nxml-Table_2-Oxidative_Phosporylation

Paper: PMC11253147
